Paper: PMC3051020
Source: Rummagene, which extracts columns of genes from supplementary tables. Genes are given as human symbols even where the study used another organism, and not in the table's order.

Column: v1.xml-Table_2-EWSR1_Translocation
Genes (5): ATF1, DDIT3, FLI1, POU5F1, WT1
